Paper: PMC12877318
Source: Rummagene, which extracts columns of genes from supplementary tables. Genes are given as human symbols even where the study used another organism, and not in the table's order.

Column: MCO2-7-e70628-s001.docx-1-Gene_name
Genes (19): TFF2, MYC, GAPDH, MAML1, POU2F2, CEBPD, TCF7L1, JUN, TCF7L2, FOS, PAX2, NOTCH1, GATA4, KLF4, POU2F3, ERG, RBPJ, CEBPB, KLF9
